Paper: PMC8989972
Source: Rummagene, which extracts columns of genes from supplementary tables. Genes are given as human symbols even where the study used another organism, and not in the table's order.

Column: 42003_2022_3291_MOESM11_ESM.xlsx-Sheet1-Unnamed_4
Caption: study. Thus, we report our results for their top associated variant in Supplementary Data **8**  Supplementary Data 8
Genes (22): ABLIM2 APOA5 BLK CD33 CERS4 DHRS12 FADS2 GALNT16 GATM LIPC LPL MAF MBOAT7 PAQR9 PTPRN2 SHTN1 SPTLC3 SYNE2 TMEM86B TNFAIP3 VWA3B ZNF385D

Column: 42003_2022_3291_MOESM10_ESM.xlsx-Sheet1-Unnamed_17
Caption: (r < 0.2). Other independent variants in this region were previously associated with total cholesterol3**7**  Supplementary Data 7
Genes (75): ACVR1B AKNA ALAD APOA5 APOB APOC3 ASIC1 ASTN2 ATAD2B ATP6V1G1 BHLHE40 BSPRY BUD13 C9orf43 CELA1 CEP164 CERS5 COL27A1 CYRIA DIP2B DSCAML1 DTNB FAIM2 FAM228B FIGNL2 GALNT6 GAREM2 GDF7 GEN1 GLTPD2 HADHA HIGD1C HS1BP3 ITSN2 KCNS3 KIF12 KLHL29 KRT7 LAPTM4A LDAH MATN3 MSGN1 NT5C1B-RDH14 ORM1 OSR1 PAPPA POLE3 POU6F1 PUM2 RABEP1 RACGAP1 RAD51AP2 RDH14 RGS3 RHOB RNF214 SCN4B SCN8A SDC1 SIDT2 SIK3 SLC4A8 SMC6 TAMALIN TFCP2 TMEM268 TMPRSS12 TMPRSS13 TNFSF15 TTC32 VSNL1 WDR31 WHRN ZNF618 ZNF883

Column: 42003_2022_3291_MOESM9_ESM.xlsx-Sheet1-Unnamed_7
Caption: potential causal variant. All results with p < 5E-08 are listed in Supplementary Data **6**  Supplementary Data 6
Genes (166): ACADM ACVR1B ADAM10 AKNA ALAD ANGPTL6 APOB APOC3 AQP9 ASIC1 ASTN2 ATP10D ATP6V1G1 BIN2 BNIP2 BRINP1 BSPRY BTBD3 C1QL4 C9orf43 CACNA1D CACNB3 CCDC184 CD6 CDH11 CELA1 CERS5 CFAP263 CNIH3 COL26A1 COL27A1 COL2A1 CPSF7 CRY2 DAGLA DIP2B DRC2 ELOVL2 FADS1 FADS2 FADS3 FAIM2 FAM186B FAM81A FEN1 FGF14 FIGNL2 FTH1 GADD45G GALK1 GALNT6 GALR1 GAS7 GCNT3 GCOM1 GFRA2 GLTPD2 HDAC7 HIGD1C IFT22 INIP JMJD7 JMJD7-PLA2G4B KCNH3 KEAP1 KIAA1958 KIF12 KIF16B KMT2D KRT1 KRT2 KRT6A KRT6B KRT6C KRT7 KRT76 KRT81 KRT82 LALBA LGALS4 LIPC MACROD2 MGA MROH2A MS4A6A MYO15B MYRF NAA40 NCKAP5L NELL1 NMD3 NRXN2 OR10V1 OR11G2 OR4D11 OR4D9 ORM1 OSBP OSR1 PAPPA PGA3 PLD5 POLE3 POU6F1 PRDM15 RABEP1 RACGAP1 RAPGEF3 RGS3 RND1 RORA RPAP3 SAXO4 SCN8A SDHAF2 SELENOK SENP1 SHFL SLC22A24 SLC22A25 SLC22A8 SLC35C1 SLC46A2 SLC4A8 SMAGP SNCAIP SNRPB2 SNX30 SPATS2 SPP2 SPTLC3 SPTSSB STX3 SYCP2L SYT7 TAMALIN TASP1 TFCP2 TLR4 TMBIM6 TMEM106C TMEM216 TMEM258 TMEM268 TMPRSS12 TNC TNFSF15 TNFSF8 TUBA1A TUBA1B TUBA1C TUT1 TYW1B UGT1A3 UGT1A5 UGT1A6 UGT1A7 UGT1A8 USH2A VDR WDR31 WHRN ZMYND15 ZNF618 ZNF716 ZNF883

Column: 42003_2022_Article_3291.nxml--Gene
Caption: genetic variants in 639 Amish individuals with both phenotype and genotype information. We identified **1**  Genomic loci significantly associated with lipid speciesAPOBLINC00474APOC3RACGAP1GLTPD2UGT1A,3,10ELOVL2FADS2SLC22A24LIPCLOC101929486SPTLC3
Genes (9): APOB APOC3 ELOVL2 FADS2 GLTPD2 LIPC RACGAP1 SLC22A24 SPTLC3
